Paper: PMC11787210
Gene lists read by software from the paper's tables and supplementary files (Rummagene). Names were converted to human gene symbols, whatever the organism studied; row order is not kept.

Column: 11011_2025_Article_1538.nxml-Table_1-Unnamed_0
Genes (10): IL10, IL13, IL15, IL17A, IL18, IL2, IL3, IL4, IL6, IL9
